Paper: PMC10197838
Source: Rummagene, which extracts columns of genes from supplementary tables. Genes are given as human symbols even where the study used another organism, and not in the table's order.

Column: 12864_2023_9317_MOESM4_ESM.docx-0-Table_S4_Description_of_DEGs_shared_by_the_two_experimental_groups
Caption: metabolism. The commonly expressed DEGs between hepatopancreas and muscle were alcohol dehydrogenase 1/7, cytochrome P**4**  Additional file 4: Table S4. Description of DEGs shared by the twoexperimental groups
Genes (7): CHIA, CTSL, CYP2A6, GFPT2, MT-ND1, SEC24C, UBA1
